Paper: PMC7379350
Gene lists read by software from the paper's tables and supplementary files (Rummagene). Names were converted to human gene symbols, whatever the organism studied; row order is not kept.

Column: 12864_2020_Article_6915.nxml--Gene_ID
Caption: Results of PA are displayed on Table **4**  List of prioritized genesGDF15BHLHE40JUNDGDF3COMPITPR1ELF3ELLCRLF1IFI30ISYNA1RAB3ACRTC1GPR37L1PIK3R2GFRA2EDEM1FKBP8PDE4CLGR6HOMER3LSM4COPEARL8BPTPN7PGPEP1C19orf60 (also known as REX1BD)SSBP4UBA52UPF1CERS1MPV17L2DOK2XPO7ARL8ADDX49SUGP2KLHL26KIF21BKXD1LRRC25TMEM59LPTPRVP
Genes (41): ARL8A, ARL8B, BHLHE40, CERS1, COMP, COPE, CRLF1, CRTC1, DDX49, DOK2, EDEM1, ELF3, ELL, FKBP8, GDF15, GDF3, GFRA2, GPR37L1, HOMER3, IFI30, ISYNA1, ITPR1, JUND, KIF21B, KLHL26, KXD1, LGR6, LRRC25, LSM4, MPV17L2, PDE4C, PGPEP1, PIK3R2, PTPN7, RAB3A, SSBP4, SUGP2, TMEM59L, UBA52, UPF1, XPO7

Column: 12864_2020_6915_MOESM2_ESM.xlsx-Sheet1-Supplementary_Table_1_Positional_candidate_genes_for_EN
Caption: LOC genes were identified within the searched genomic regions (Supplementary Table 1, Additional file **2**)  Additional file 2: Supplementary Table 1. Positional candidate genes for EN
Genes (42): ARL8A, ARL8B, BHLHE40, CERS1, COMP, COPE, CRLF1, CRTC1, DDX49, DOK2, EDEM1, ELF3, ELL, FKBP8, GDF15, GDF3, GFRA2, GPR37L1, HOMER3, IFI30, ISYNA1, ITPR1, JUND, KIF21B, KLHL26, KXD1, LGR6, LRRC25, LSM4, MPV17L2, PDE4C, PGPEP1, PIK3R2, PTPN7, RAB3A, REX1BD, SSBP4, SUGP2, TMEM59L, UBA52, UPF1, XPO7
